Source: Rummagene, which extracts columns of genes from supplementary tables. Genes are given as human symbols even where the study used another organism, and not in the table's order.

Genes (5): CYP2B6, CYP2C19, CYP2C9, CYP2D6, CYP1A2
Column: 41598_2021_90343_MOESM6_ESM.xlsx-Supplementary_Table_4-Supplementary_Table_S4_Single_nucleotide_polymorphism_frequencies_within_the_tested_genotypes
Caption: comparable to the Allele Frequency Aggregator Project databank and are listed in Supplementary Table **S4**  Supplementary Table S4

Paper: PMC8149637
